Paper: PMC9405324
Source: Rummagene, which extracts columns of genes from supplementary tables. Genes are given as human symbols even where the study used another organism, and not in the table's order.

Column: biomedicines-10-01881.nxml--Cytokine
Caption: AML samples for one cytokine. The primary release in untreated cultures is summarized in **Table 4**  Cytokine release. Cytokine release in culture supernatants from 14 consecutive AML samples (16 samples for IL-8) after 48 h of culture without Rac1 inhibitorsCCL2CCL3CCL4CCL5CXCL1CXCL5CXCL10CXCL12IL-1 RAIL-8IL-1βIL-6G-CSFHGFTNF-αGM-CSFCystatin CSerpin-E1MMP-1MMP-2
Genes (11): CCL2 CCL3 CCL4 CCL5 CXCL1 CXCL10 CXCL12 CXCL5 HGF IL6 MMP2
